Gene lists read by software from the paper's tables and supplementary files (Rummagene). Names were converted to human gene symbols, whatever the organism studied; row order is not kept.

Genes (26): ABCA7, APOE, BIN1, CASS4, CD2AP, CD33, CELF1, CLU, COBL, CR1, EPHA1, FBXL7, FERMT2, FRMD4A, INPP5D, MEF2C, MTHFD1L, NME8, PICALM, PTK2B, RANBP2, SLC10A2, SORL1, TREM2, TSPOAP1, ZCWPW1
Column: fmed-05-00108.nxml--Gene_locus
Caption: but further evidences are necessary to support their actual etiological role. As of September **1**  AD associated loci from the NHGRI-EBI GWAS CatalogCR1RANBP2BIN1INPP5DFBXL7MEF2CPFDN1, HBEGFHLA-DRB5, HLA-DRB1TREM2CD2APMTHFD1LNME8COBLZCWPW1EPHA1PTK2BCLUUSP6NL, ECHDC3FRMD4ACELF1MS4A4E/MS4A6APICALMSORL1SLC10A2FERMT2SLC24A4, RIN3BZRAP1ATP5H, KCTD2ABCA7APOECD33CASS4

Paper: PMC5928202
